Paper: PMC10294903
Source: Rummagene, which extracts columns of genes from supplementary tables. Genes are given as human symbols even where the study used another organism, and not in the table's order.

Column: animals-13-01947.pdf-2-Unnamed_3
Genes (25): IFI6, CAB39L, VCL, EIF4EBP1, CRTAC1, ANKRD33B, HHIP, RELN, GRIN1, SCART1, MARCO, SHANK1, ADCY5, NGF, PLIN4, PPARA, FZD4, CCN5, ELOVL5, CAMSAP2, FGF1, HK2, SCD, LEP, PRKAB2
